Source: Rummagene, which extracts columns of genes from supplementary tables. Genes are given as human symbols even where the study used another organism, and not in the table's order.

Genes (8): ANG, BDNF, CCL2, EGF, GDNF, HGF, IL6, VEGFA
Column: pone.0179972.s008.docx-0-Paracrine_factor_pg_ml
Caption: hypoxia-exposed BM-MSC-conditioned media than in media from cells exposed to normoxia (Fig 3A–3D and **S3 Table**)  Luminex screening assay.(DOCX)  Click here for additional data file

Paper: PMC5491110
